Paper: PMC5406017
Gene lists read by software from the paper's tables and supplementary files (Rummagene). Names were converted to human gene symbols, whatever the organism studied; row order is not kept.

Column: pgen.1006698.s007.docx-1-Gene_Targeted
Caption: 2010. The sequence of the siRNA used in the experiments can be found in (**S2 Table**)  Amplicon primer sequences.(DOCX)  Click here for additional data file
Genes (6): STX5, VAMP3, VAMP4, VAMP7, VAMP8, YKT6

Column: pgen.1006698.s006.docx-0-Gene_Target
Caption: amplicons indicating that the observed block in secretion is not due to off-target effects (**S1 Table**)  Summary of alternate amplicon data.(DOCX)  Click here for additional data file
Genes (8): OPN1LW, SCFD1, SNAP29, STX1A, STX4, STX5, VAMP7, YKT6
